Paper: PMC9402787
Gene lists read by software from the paper's tables and supplementary files (Rummagene). Names were converted to human gene symbols, whatever the organism studied; row order is not kept.

Column: main.nxml--RBP
Caption: P values of the identified RBP binding motifs are shown in Figure 5A and **Table 2**  Enriched RBPs identified by motifs in significant events from QBGLMRBFOX1EIF2S1RBM6PPRC1ELAVL1PCBP3SNRPA
Genes (7): EIF2S1, ELAVL1, PCBP3, PPRC1, RBFOX1, RBM6, SNRPA

Column: mmc12.txt--ensembl_gid
Caption: Supplementary Table S6Results of expression analysis with edgeR
Genes (1218): A1CF, A2M, AADAC, ABCA4, ABCB1, ABCC2, ABCC3, ABCD2, ABI3, ABI3BP, ABLIM3, ACAP1, ACE2, ACP3, ACRBP, ACTG2, ACTN2, ADA, ADA2, ADAM12, ADAMTS12, ADAMTS17, ADAMTSL1, ADAMTSL3, ADARB2, ADCY1, ADCYAP1, ADGRB1, ADGRB3, ADGRE2, ADGRF1, ADGRF5, ADGRG5, ADH1C, ADRA1B, AEBP1, AFF2, AFP, AGAP2, AGR2, AGR3, AGTR1, AIF1, AIM2, AKNA, AKR1B10, AKR1B15, AKR1C1, AKR1C2, AKR1C3, ALDH1A1, ALDH1A2, ALDH3A1, ALDH3B2, ALDH5A1, ALK, ALOX5AP, ALPP, ALX4, AMBP, AMIGO2, ANGPTL4, ANGPTL6, ANK1, ANKLE1, ANKRD44, ANKRD55, ANKS4B, ANXA10, ANXA3, APBB1IP, APOBEC3H, APOBR, APOL4, AQP5, AREG, ARHGAP15, ARHGAP25, ARHGAP29, ARHGAP30, ARHGAP4, ARHGAP40, ARHGAP45, ARHGAP9, ARHGDIB, ARHGDIG, ARHGEF28, ARHGEF6, ARID5A, ARL11, ARL14, ARMC12, ARMC3, ARMH1, ARPP21, ARSJ, ARSL, ASB2, ASCL5, ASIC4, ASPH, ASXL3, ATCAY, ATF5, ATP1A3, ATP1B2, ATP2A3, ATP2B3, ATP8A1, ATP8A2, ATP8B1, ATP8B4, AXL, B3GALT5, B3GAT1, B3GNT3, B4GALNT2, BACH2, BANK1, BATF3, BCAS1, BCL11A, BCL11B, BCL2, BCL2A1, BEND4, BEND5, BEST3, BFSP2, BHMT2, BICC1, BICDL2, BIN2, BLK, BLNK, BMP3, BMP8B, BMPER, BTBD16, BTC, BTG2, BTK, BTNL9, C11orf21, C11orf86, C14orf39, C16orf54, C19orf33, C19orf38, C1S, C1orf162, C3, C3AR1, C3orf70, C4BPB, C4orf54, C6orf132, C6orf15, CA12, CA3, CABYR, CACNA1B, CACNA1I, CACNA2D4, CADM3, CALCA, CALCRL, CAMK4, CAMKV, CAPN8, CARD9, CARMIL2, CARMIL3, CAV1, CAV2, CBFA2T3, CCBE1, CCDC141, CCDC170, CCDC198, CCDC69, CCDC88B, CCL22, CCL26, CCN1, CCN2, CCN5, CCND2, CCR1, CCR10, CCR7, CD180, CD19, CD1D, CD200R1, CD22, CD226, CD244, CD247, CD27, CD300A, CD33, CD34, CD37, CD38, CD4, CD48, CD52, CD53, CD6, CD69, CD7, CD72, CD74, CD79A, CD79B, CD84, CD86, CD8A, CD93, CD96, CDA, CDCP1, CDH1, CDH16, CDH17, CDH19, CDH5, CDH6, CDHR2, CDK15, CDX2, CEACAM21, CEACAM5, CEACAM6, CECR2, CELF2, CEMIP, CERKL, CES1, CFAP221, CFAP300, CFD, CHD5, CHI3L2, CHODL, CHRDL1, CHRNB4, CIITA, CISH, CLCF1, CLDN16, CLDN2, CLDN4, CLEC11A, CLEC2D, CLIC2, CLIC3, CLMP, CLRN3, CMKLR2, CNGA1, CNN1, CNR2, CNTN4, COL12A1, COL14A1, COL19A1, COL1A2, COL23A1, COL25A1, COL28A1, COL2A1, COL8A1, COL9A2, COLEC11, CORO1A, COXFA4L3, CP, CPNE5, CPXM1, CR2, CREB3L1, CREB3L3, CRHBP, CRIP3, CRISPLD2, CRLF2, CSF1R, CSF2, CSF2RB, CSF3R, CSMD1, CST6, CST7, CTSW, CUX2, CXCL12, CXCL14, CXCL5, CXCL6, CXCR4, CXXC4, CXorf65, CYBB, CYFIP2, CYP1A1, CYP24A1, CYP2B6, CYP2S1, CYP3A5, CYP4B1, CYP4F11, CYP4F12, CYP4F3, CYSLTR1, CYTH4, CYTIP, DAB1, DCBLD2, DCC, DCHS2, DCN, DDN, DDX1, DDX25, DEF6, DERL3, DES, DGKB, DISC1, DISP3, DKK1, DKK3, DLG2, DLGAP3, DLX5, DMKN, DNAI7, DOCK2, DOCK8, DOK2, DOK3, DOK5, DPEP2, DPYSL5, DQX1, DRAXIN, DTX1, DUSP1, DUSP2, DUSP26, E2F2, EAF2, EBF1, EBF3, EBI3, ECEL1, EDIL3, EDN1, EDN2, EFHD1, EIF1AY, ELAVL2, ELAVL3, ELF5, ELFN1, ELMO1, ELN, EMID1, EMILIN3, EML6, ENAM, EPB42, EPCAM, EPGN, EPHA2, EPN3, EPS8, EPS8L1, EPS8L2, EREG, ERFL, ERG, ERMN, ERP27, ERVH48-1, ERVW-1, ESPNL, ESR1, ESRRG, EVI2A, EVI2B, EVL, F10, F13A1, F2RL1, F2RL3, F5, FAM117A, FAM78A, FBXW10, FCER2, FCGR2A, FCGR2B, FCHO1, FCMR, FCRLA, FERMT3, FES, FGD2, FGF5, FGR, FHL2, FIBIN, FLG, FLI1, FLT1, FLT3, FLT4, FMNL1, FMOD, FN1, FNDC5, FOLH1, FOLR1, FOSL1, FOXA3, FOXJ1, FOXL1, FOXN4, FOXQ1, FREM1, FRMPD1, FRRS1L, FXYD6, FYB1, GAB3, GABRB2, GAL3ST1, GALNT5, GAS1, GAS7, GATA6, GBGT1, GCKR, GCNT3, GCSAM, GDA, GDAP1L1, GDF6, GFAP, GFI1, GFRA1, GIMAP1, GIMAP2, GIMAP6, GIMAP8, GIPC3, GJB4, GLB1L3, GLP2R, GLRA3, GMFG, GNA15, GNG2, GNG7, GOLGA8N, GOLGA8R, GOLT1A, GPC2, GPLD1, GPR132, GPR143, GPR15, GPR174, GPR18, GPR183, GPR39, GPR55, GPR65, GPR85, GPRC5A, GPRC5C, GPRC5D, GPRIN3, GPSM3, GPX2, GPX7, GRAMD2B, GRAP, GRAP2, GRB14, GREM1, GREM2, GRIA3, GRIA4, GRIK3, GRIK5, GRIP2, GRK3, GRM2, GRM8, GRPR, GUCY2C, GYPC, GYPE, HABP2, HAND2, HAS2, HAS3, HAVCR1, HAVCR2, HBA2, HBE1, HBG2, HCAR1, HCK, HCLS1, HCST, HEPACAM2, HEPHL1, HGD, HGF, HHIPL2, HKDC1, HLA-DMB, HLA-DOA, HLA-DOB, HLA-DPA1, HLA-DPB1, HLA-DQA1, HLA-DQA2, HLA-DQB1, HLA-DQB2, HLA-DRA, HLA-DRB5, HLX, HMX2, HMX3, HNF4A, HOGA1, HOXD13, HPD, HRCT1, HRH2, HRK, HS3ST1, HSD17B2, HSH2D, HSPB7, HSPB8, HVCN1, ICAM3, IGF1, IGFBP1, IGFBP3, IGFBP4, IGFBP5, IGFBP6, IGFBP7, IGFBPL1, IGFL1, IGLON5, IGSF10, IKZF1, IKZF2, IKZF3, IL10RA, IL12RB1, IL16, IL18, IL21R, IL24, IL2RB, IL2RG, IL36RN, IL3RA, IL4I1, IL6R, IMPG2, INHBB, INHBC, INKA1, INPP5D, INSM1, IPCEF1, IQSEC3, IRAG2, IRAK3, IRF4, IRF5, IRF8, IRX1, ISL1, ISLR2, ITGA2B, ITGA3, ITGA4, ITGA9, ITGAL, ITGAM, ITGAX, ITGB2, ITGB6, ITGB7, ITGBL1, ITM2A, ITPRIPL1, IZUMO4, JAK3, JAKMIP1, JAKMIP2, JAML, JCAD, JCHAIN, JPH2, JPH4, JSRP1, KANK4, KBTBD11, KBTBD8, KCNA2, KCNA3, KCNA6, KCNAB2, KCNC1, KCNH2, KCNH4, KCNJ16, KCNK12, KCNMB2, KCNN1, KCNN2, KCNN3, KCNQ2, KDM5D, KEL, KIF21B, KIRREL2, KIRREL3, KISS1R, KIT, KLB, KLF4, KLHDC7A, KLHL32, KLHL6, KLK10, KLK5, KLK6, KLRG1, KLRG2, KPNA7, KRT18, KRT19, KRT34, KRT7, KRT8, KRT80, KRT81, KRT83, KRT86, LAG3, LAIR1, LAMP5, LAPTM5, LAT2, LAX1, LCK, LCP1, LCP2, LDLRAD4, LEF1, LGALS2, LILRA2, LILRB1, LILRB4, LIMD2, LIN28B, LINGO1, LINGO3, LIPH, LMO2, LMOD1, LOC124900286, LOC124903372, LOC400499, LOX, LPAR1, LPAR4, LPL, LRFN5, LRRC14B, LRRC4B, LRRC4C, LRRN3, LSP1, LST1, LTA, LTB, LTBP2, LTK, LUM, LY6G6C, LY86, LY9, LYL1, MAB21L1, MAB21L4, MAF, MAGEA1, MAL2, MALL, MAMDC2, MAP4K1, MAST1, MATK, MCOLN2, MEF2C, MEGF11, MEI1, MET, MFAP4, MFAP5, MFNG, MGAT3, MGST1, MLC1, MLPH, MMP7, MMP9, MMRN2, MPIG6B, MPO, MPPED2, MS4A1, MS4A7, MSLN, MT1G, MTMR7, MTUS2, MUC1, MUC13, MUC20, MUC5B, MYB, MYBPC2, MYBPH, MYCBPAP, MYCL, MYCN, MYO18B, MYO1F, MYO1G, MYOF, MYOM2, MYOM3, MZB1, N4BP2L1, NCEH1, NCF1, NCF4, NCKAP1L, NDP, NDST3, NELL2, NETO1, NEUROG2, NEXMIF, NFAM1, NFATC1, NFE2, NGEF, NGF, NHLH1, NHLRC4, NIBAN3, NINJ2, NKG7, NLRC3, NLRP11, NLRP3, NLRP6, NNMT, NOD2, NOL4, NPR3, NPY4R, NQO1, NR0B1, NRP1, NRROS, NRXN1, NRXN2, NSG1, NT5E, NTN3, NTNG2, NTRK1, NTRK2, NTS, NUDT10, NUGGC, NUPR1, NXF3, NXNL2, OLIG1, OLR1, ONECUT3, OSCAR, OSGIN1, OSM, OSR1, OXCT2, P2RX1, P2RX5, P2RY10, P2RY8, P3H2, PACSIN1, PADI1, PADI3, PAG1, PAMR1, PARP15, PARVG, PATL2, PAX5, PCDH8, PDE1B, PDIA2, PDZK1, PDZK1IP1, PEG3, PEX5L, PGCKA1, PHACTR1, PHF21B, PHOSPHO1, PI15, PIK3AP1, PIK3CD, PIK3CG, PIK3R5, PIM1, PIM2, PKD1L2, PKHD1L1, PKNOX2, PLA2R1, PLAAT3, PLCB2, PLCB4, PLCD3, PLCG2, PLCL1, PLCL2, PLD4, PLEK, PLEKHG6, PLOD2, PLPP3, PLPPR3, PLXNC1, PNCK, PNMA3, POSTN, POU2AF1, POU2F2, POU2F3, POU4F1, PPARG, PPL, PPP1R16B, PPP1R3C, PRAM1, PRDM1, PRF1, PRKAR2B, PRKCB, PRKCQ, PRLR, PRODH, PRR15, PRRT4, PRSS22, PRSS23, PRSS51, PRSS8, PSCA, PSD2, PSG1, PSG5, PSORS1C1, PSTPIP1, PTGER3, PTGIS, PTGR1, PTH1R, PTK2B, PTK6, PTP4A3, PTPN22, PTPN6, PTPN7, PTPRC, PTPRCAP, RAB33A, RAB37, RAB39B, RAC2, RAET1G, RAET1L, RAG1, RARRES1, RARRES2, RASAL3, RASGRP1, RASGRP2, RASGRP3, RASSF2, RBM11, RBP4, RCBTB2, RCOR2, RCSD1, RGPD3, RGS1, RGS16, RGS18, RHCE, RHD, RHOD, RHOH, RIMS1, RIMS3, RIPOR2, RNASE6, RNF122, RNF128, RNF223, ROBO2, RORB, ROS1, RRAD, RSPO3, RUBCNL, RUNX3, S100A16, S100P, S100Z, S1PR4, SAMSN1, SASH3, SATB1, SBSN, SCARA3, SCEL, SCGN, SCN4A, SCNN1A, SCNN1B, SCUBE3, SDK2, SEC31B, SELL, SELPLG, SEMA3D, SEMA4A, SEPTIN1, SEPTIN3, SEPTIN6, SERPIND1, SERPINE1, SEZ6, SFMBT2, SFTA2, SGK2, SH2B2, SH2D2A, SH2D3C, SH2D4A, SHANK1, SHISA7, SIGLEC10, SIRPB2, SIT1, SKOR1, SLA, SLAIN1, SLAMF1, SLAMF6, SLAMF7, SLC15A1, SLC16A10, SLC16A12, SLC16A5, SLC17A7, SLC1A2, SLC22A3, SLC26A4, SLC2A10, SLC2A5, SLC38A5, SLC4A10, SLC4A4, SLC6A20, SLC7A3, SLCO1B3, SLCO2A1, SLCO5A1, SLFN12L, SMIM22, SMIM24, SMPD3, SMTNL1, SNAP91, SNCB, SNCG, SNX20, SNX22, SOAT2, SOCS1, SOD3, SORCS1, SOWAHD, SOX11, SOX8, SP140, SPAG6, SPDEF, SPI1, SPIB, SPINK1, SPINK2, SPN, SPNS3, SPP1, SPRR1B, SPRR3, SPSB4, SPTA1, SPTLC3, SPTSSB, SPX, SRGN, SRPX2, SSBP2, SSTR2, ST6GAL1, ST8SIA2, ST8SIA4, STAC3, STAP1, STAR, STARD10, STAT5A, STUM, STX11, SUCNR1, SULF1, SULT1C2, SULT1E1, SULT2B1, SUSD3, SYK, SYN1, SYNC, SYNE3, SYT13, SYT15, SYT16, SYT8, SYTL5, TACR1, TAFA2, TAFA5, TAGAP, TAGLN, TAGLN3, TAL1, TASL, TBC1D10C, TCF4, TCF7, TCN1, TDRD9, TECTA, TENT5C, TERT, TESPA1, TEX19, TF, TFEC, TFF1, TFF2, TFF3, TFR2, TG, TGFA, TGFB2, TGFBI, TGM2, TGM5, THBS1, THEMIS2, THRB, THSD7B, TIFA, TINAG, TINAGL1, TIPE2, TLCD3B, TLR10, TLR7, TLX2, TLX3, TM4SF1, TM4SF18, TM4SF4, TM6SF1, TMC5, TMC7, TMC8, TMEM100, TMEM121B, TMEM131L, TMEM132B, TMEM139, TMEM151B, TMEM273, TMEM40, TMEM45B, TMPRSS11E, TMPRSS13, TMPRSS4, TMSB15A, TNF, TNFRSF11B, TNFRSF12A, TNFRSF13C, TNFRSF17, TNFRSF21, TNFRSF8, TNFSF13B, TNFSF14, TNFSF15, TNFSF18, TNNI1, TPO, TRAF3IP3, TREM1, TREML2, TRIM31, TRMT9B, TRNP1, TRPM3, TSHR, TSPAN1, TSPAN15, TSPAN32, TSPAN8, TSPOAP1, TTBK1, TXLNB, TYRP1, UBE2QL1, UGDH, UGT1A1, UGT1A10, UGT1A6, UGT2B7, UGT3A2, UMODL1, UNC13C, UNC5C, UNC79, UPB1, UPK2, UPK3B, USP44, UTS2, VASH2, VASN, VAV1, VGLL1, VIL1, VIPR2, VIT, VNN1, VNN2, VSIG1, VTCN1, VTN, VWCE, WAS, WDFY4, WFDC3, WIPF1, WNT7A, WNT7B, WNT8B, WT1, YAP1, YPEL1, ZAP70, ZBP1, ZBTB16, ZBTB32, ZC3H12D, ZDHHC15, ZDHHC22, ZNF157, ZNF385D, ZNF423, ZNF536, ZNF660

Column: mmc12.txt--gene_symbol
Caption: Supplementary Table S6Results of expression analysis with edgeR
Genes (1207): A1CF, A2M, AADAC, ABCA4, ABCB1, ABCC2, ABCC3, ABCD2, ABI3, ABI3BP, ABLIM3, ACAP1, ACE2, ACP3, ACRBP, ACTG2, ACTN2, ADA, ADA2, ADAM12, ADAMTS12, ADAMTS17, ADAMTSL1, ADAMTSL3, ADARB2, ADCY1, ADCYAP1, ADGRB1, ADGRB3, ADGRE2, ADGRF1, ADGRF5, ADGRG5, ADH1C, ADRA1B, AEBP1, AFF2, AFP, AGAP2, AGR2, AGR3, AGTR1, AIF1, AIM2, AKNA, AKR1B10, AKR1B15, AKR1C1, AKR1C2, AKR1C3, ALDH1A1, ALDH1A2, ALDH3A1, ALDH3B2, ALDH5A1, ALK, ALOX5AP, ALPP, ALX4, AMBP, AMIGO2, ANGPTL4, ANGPTL6, ANK1, ANKLE1, ANKRD44, ANKRD55, ANKS4B, ANXA10, ANXA3, APBB1IP, APOBEC3H, APOBR, APOL4, AQP5, AREG, ARHGAP15, ARHGAP25, ARHGAP29, ARHGAP30, ARHGAP4, ARHGAP40, ARHGAP45, ARHGAP9, ARHGDIB, ARHGDIG, ARHGEF28, ARHGEF6, ARID5A, ARL11, ARL14, ARMC12, ARMC3, ARMH1, ARPP21, ARSJ, ARSL, ASB2, ASCL5, ASIC4, ASPH, ASXL3, ATCAY, ATF5, ATP1A3, ATP1B2, ATP2A3, ATP2B3, ATP8A1, ATP8A2, ATP8B1, ATP8B4, AXL, B3GALT5, B3GAT1, B3GNT3, B4GALNT2, BACH2, BANK1, BATF3, BCAS1, BCL11A, BCL11B, BCL2, BCL2A1, BEND4, BEND5, BEST3, BFSP2, BHMT2, BICC1, BICDL2, BIN2, BLK, BLNK, BMP3, BMP8B, BMPER, BTBD16, BTC, BTG2, BTK, BTNL9, C11orf21, C11orf86, C14orf39, C16orf54, C19orf33, C19orf38, C1S, C1orf162, C3, C3AR1, C3orf70, C4BPB, C6orf132, C6orf15, CA12, CA3, CABYR, CACNA1B, CACNA1I, CACNA2D4, CADM3, CALCA, CALCRL, CAMK4, CAMKV, CAPN8, CARD9, CARMIL2, CARMIL3, CAV1, CAV2, CBFA2T3, CCBE1, CCDC141, CCDC170, CCDC198, CCDC69, CCDC88B, CCL22, CCL26, CCN1, CCN2, CCN5, CCND2, CCR1, CCR10, CCR7, CD180, CD19, CD1D, CD200R1, CD22, CD226, CD244, CD247, CD27, CD300A, CD33, CD34, CD37, CD38, CD4, CD48, CD52, CD53, CD6, CD69, CD7, CD72, CD74, CD79A, CD79B, CD84, CD86, CD8A, CD93, CD96, CDA, CDCP1, CDH1, CDH16, CDH17, CDH19, CDH5, CDH6, CDHR2, CDK15, CDX2, CEACAM21, CEACAM5, CEACAM6, CECR2, CELF2, CEMIP, CERKL, CES1, CFAP221, CFAP300, CFD, CHD5, CHI3L2, CHODL, CHRDL1, CHRNB4, CIITA, CISH, CLCF1, CLDN16, CLDN2, CLDN4, CLEC11A, CLEC2D, CLIC2, CLIC3, CLMP, CLRN3, CMKLR2, CNGA1, CNN1, CNR2, CNTN4, COL12A1, COL14A1, COL19A1, COL1A2, COL23A1, COL25A1, COL28A1, COL2A1, COL8A1, COL9A2, COLEC11, CORO1A, COXFA4L3, CP, CPNE5, CPXM1, CR2, CREB3L1, CREB3L3, CRHBP, CRIP3, CRISPLD2, CRLF2, CSF1R, CSF2, CSF2RB, CSF3R, CSMD1, CST6, CST7, CTSW, CUX2, CXCL12, CXCL14, CXCL5, CXCL6, CXCR4, CXXC4, CXorf65, CYBB, CYFIP2, CYP1A1, CYP24A1, CYP2B6, CYP2S1, CYP3A5, CYP4B1, CYP4F11, CYP4F12, CYP4F3, CYSLTR1, CYTH4, CYTIP, DAB1, DCBLD2, DCC, DCHS2, DCN, DDN, DDX1, DDX25, DEF6, DERL3, DES, DGKB, DISC1, DISP3, DKK1, DKK3, DLG2, DLGAP3, DLX5, DMKN, DNAI7, DOCK2, DOCK8, DOK2, DOK3, DOK5, DPEP2, DPYSL5, DQX1, DRAXIN, DTX1, DUSP1, DUSP2, DUSP26, E2F2, EAF2, EBF1, EBF3, EBI3, ECEL1, EDIL3, EDN1, EDN2, EFHD1, EIF1AY, ELAVL2, ELAVL3, ELF5, ELFN1, ELMO1, ELN, EMID1, EMILIN3, EML6, ENAM, EPB42, EPCAM, EPGN, EPHA2, EPN3, EPS8, EPS8L1, EPS8L2, EREG, ERG, ERMN, ERP27, ERVW-1, ESPNL, ESR1, ESRRG, EVI2A, EVI2B, EVL, F10, F13A1, F2RL1, F2RL3, F5, FAM117A, FAM78A, FBXW10, FCER2, FCGR2A, FCGR2B, FCHO1, FCMR, FCRLA, FERMT3, FES, FGD2, FGF5, FGR, FHL2, FIBIN, FLG, FLI1, FLT1, FLT3, FLT4, FMNL1, FMOD, FN1, FNDC5, FOLH1, FOLR1, FOSL1, FOXA3, FOXJ1, FOXL1, FOXN4, FOXQ1, FREM1, FRMPD1, FRRS1L, FXYD6, FYB1, GAB3, GABRB2, GAL3ST1, GALNT5, GAS1, GAS7, GATA6, GBGT1, GCKR, GCNT3, GCSAM, GDA, GDAP1L1, GDF6, GFAP, GFI1, GFRA1, GIMAP1, GIMAP2, GIMAP6, GIMAP8, GIPC3, GJB4, GLB1L3, GLP2R, GLRA3, GMFG, GNA15, GNG2, GNG7, GOLGA8N, GOLGA8R, GOLT1A, GPC2, GPLD1, GPR132, GPR143, GPR15, GPR174, GPR18, GPR183, GPR39, GPR55, GPR65, GPR85, GPRC5A, GPRC5C, GPRC5D, GPRIN3, GPSM3, GPX2, GPX7, GRAMD2B, GRAP, GRAP2, GRB14, GREM1, GREM2, GRIA3, GRIA4, GRIK3, GRIK5, GRIP2, GRK3, GRM2, GRM8, GRPR, GUCY2C, GYPC, GYPE, HABP2, HAND2, HAS2, HAS3, HAVCR1, HAVCR2, HBA2, HBE1, HBG2, HCAR1, HCK, HCLS1, HCST, HEPACAM2, HEPHL1, HGD, HGF, HHIPL2, HKDC1, HLA-DMB, HLA-DOA, HLA-DOB, HLA-DPA1, HLA-DPB1, HLA-DQA1, HLA-DQB1, HLA-DQB2, HLA-DRA, HLA-DRB5, HLX, HMX2, HMX3, HNF4A, HOGA1, HOXD13, HPD, HRCT1, HRH2, HRK, HS3ST1, HSD17B2, HSH2D, HSPB7, HSPB8, HVCN1, ICAM3, IGF1, IGFBP1, IGFBP3, IGFBP4, IGFBP5, IGFBP6, IGFBP7, IGFBPL1, IGFL1, IGLON5, IGSF10, IKZF1, IKZF2, IKZF3, IL10RA, IL12RB1, IL16, IL18, IL21R, IL24, IL2RB, IL2RG, IL36RN, IL3RA, IL4I1, IL6R, IMPG2, INHBB, INHBC, INKA1, INPP5D, INSM1, IPCEF1, IQSEC3, IRAG2, IRAK3, IRF4, IRF5, IRF8, IRX1, ISL1, ISLR2, ITGA2B, ITGA3, ITGA4, ITGA9, ITGAL, ITGAM, ITGAX, ITGB2, ITGB6, ITGB7, ITGBL1, ITM2A, ITPRIPL1, IZUMO4, JAK3, JAKMIP1, JAKMIP2, JAML, JCAD, JCHAIN, JPH2, JPH4, JSRP1, KANK4, KBTBD11, KBTBD8, KCNA2, KCNA3, KCNAB2, KCNC1, KCNH2, KCNH4, KCNJ16, KCNK12, KCNMB2, KCNN1, KCNN2, KCNN3, KCNQ2, KDM5D, KEL, KIF21B, KIRREL2, KIRREL3, KISS1R, KIT, KLB, KLF4, KLHDC7A, KLHL32, KLHL6, KLK10, KLK5, KLK6, KLRG1, KLRG2, KPNA7, KRT18, KRT19, KRT34, KRT7, KRT8, KRT80, KRT81, KRT83, KRT86, LAG3, LAIR1, LAMP5, LAPTM5, LAT2, LAX1, LCK, LCP1, LCP2, LDLRAD4, LEF1, LGALS2, LILRA2, LILRB1, LILRB4, LIMD2, LIN28B, LINGO1, LINGO3, LIPH, LMO2, LMOD1, LOC400499, LOX, LPAR1, LPAR4, LPL, LRFN5, LRRC14B, LRRC4B, LRRC4C, LRRN3, LSP1, LST1, LTA, LTB, LTBP2, LTK, LUM, LY6G6C, LY86, LY9, LYL1, MAB21L1, MAB21L4, MAF, MAGEA1, MAL2, MALL, MAMDC2, MAP4K1, MAST1, MATK, MCOLN2, MEF2C, MEGF11, MEI1, MET, MFAP4, MFAP5, MFNG, MGAT3, MGST1, MLC1, MLPH, MMP7, MMP9, MMRN2, MPIG6B, MPO, MPPED2, MS4A1, MS4A7, MSLN, MT1G, MTMR7, MTUS2, MUC1, MUC13, MUC20, MUC5B, MYB, MYBPC2, MYBPH, MYCBPAP, MYCL, MYCN, MYO18B, MYO1F, MYO1G, MYOF, MYOM2, MYOM3, MZB1, N4BP2L1, NCEH1, NCF1, NCF4, NCKAP1L, NDP, NDST3, NELL2, NETO1, NEUROG2, NEXMIF, NFAM1, NFATC1, NFE2, NGEF, NGF, NHLH1, NHLRC4, NIBAN3, NINJ2, NKG7, NLRC3, NLRP11, NLRP3, NLRP6, NNMT, NOD2, NOL4, NPR3, NPY4R, NQO1, NR0B1, NRP1, NRROS, NRXN1, NRXN2, NSG1, NT5E, NTN3, NTNG2, NTRK1, NTRK2, NTS, NUDT10, NUGGC, NUPR1, NXF3, NXNL2, OLIG1, OLR1, ONECUT3, OSCAR, OSGIN1, OSM, OSR1, OXCT2, P2RX1, P2RX5, P2RY10, P2RY8, P3H2, PACSIN1, PADI1, PADI3, PAG1, PAMR1, PARP15, PARVG, PATL2, PAX5, PCDH8, PDE1B, PDIA2, PDZK1, PDZK1IP1, PEG3, PEX5L, PGCKA1, PHACTR1, PHF21B, PHOSPHO1, PI15, PIK3AP1, PIK3CD, PIK3CG, PIK3R5, PIM1, PIM2, PKD1L2, PKHD1L1, PKNOX2, PLA2R1, PLAAT3, PLCB2, PLCB4, PLCD3, PLCG2, PLCL1, PLCL2, PLD4, PLEK, PLEKHG6, PLOD2, PLPP3, PLPPR3, PLXNC1, PNCK, PNMA3, POSTN, POU2AF1, POU2F2, POU2F3, POU4F1, PPARG, PPL, PPP1R16B, PPP1R3C, PRAM1, PRDM1, PRF1, PRKAR2B, PRKCB, PRKCQ, PRLR, PRODH, PRR15, PRRT4, PRSS22, PRSS23, PRSS8, PSCA, PSD2, PSG1, PSG5, PSORS1C1, PSTPIP1, PTGER3, PTGIS, PTGR1, PTH1R, PTK2B, PTK6, PTP4A3, PTPN22, PTPN6, PTPN7, PTPRC, PTPRCAP, RAB33A, RAB37, RAB39B, RAC2, RAET1G, RAET1L, RAG1, RARRES1, RARRES2, RASAL3, RASGRP1, RASGRP2, RASGRP3, RASSF2, RBM11, RBP4, RCBTB2, RCOR2, RCSD1, RGPD3, RGS1, RGS16, RGS18, RHCE, RHD, RHOD, RHOH, RIMS1, RIMS3, RIPOR2, RNASE6, RNF122, RNF128, RNF223, ROBO2, RORB, ROS1, RRAD, RSPO3, RUBCNL, RUNX3, S100A16, S100P, S100Z, S1PR4, SAMSN1, SASH3, SATB1, SBSN, SCARA3, SCEL, SCGN, SCN4A, SCNN1A, SCNN1B, SCUBE3, SDK2, SEC31B, SELL, SELPLG, SEMA3D, SEMA4A, SERPIND1, SERPINE1, SEZ6, SFMBT2, SFTA2, SGK2, SH2B2, SH2D2A, SH2D3C, SH2D4A, SHANK1, SHISA7, SIGLEC10, SIRPB2, SIT1, SKOR1, SLA, SLAIN1, SLAMF1, SLAMF6, SLAMF7, SLC15A1, SLC16A10, SLC16A12, SLC16A5, SLC17A7, SLC1A2, SLC22A3, SLC26A4, SLC2A10, SLC2A5, SLC38A5, SLC4A10, SLC4A4, SLC6A20, SLC7A3, SLCO1B3, SLCO2A1, SLCO5A1, SLFN12L, SMIM22, SMIM24, SMPD3, SMTNL1, SNAP91, SNCB, SNCG, SNX20, SNX22, SOAT2, SOCS1, SOD3, SORCS1, SOWAHD, SOX11, SOX8, SP140, SPAG6, SPDEF, SPI1, SPIB, SPINK1, SPINK2, SPN, SPNS3, SPP1, SPRR1B, SPRR3, SPSB4, SPTA1, SPTLC3, SPTSSB, SPX, SRGN, SRPX2, SSBP2, SSTR2, ST6GAL1, ST8SIA2, ST8SIA4, STAC3, STAP1, STAR, STARD10, STAT5A, STUM, STX11, SUCNR1, SULF1, SULT1C2, SULT1E1, SULT2B1, SUSD3, SYK, SYN1, SYNC, SYNE3, SYT13, SYT15, SYT16, SYT8, SYTL5, TACR1, TAFA2, TAFA5, TAGAP, TAGLN, TAGLN3, TAL1, TASL, TBC1D10C, TCF4, TCF7, TCN1, TDRD9, TECTA, TENT5C, TERT, TESPA1, TEX19, TF, TFEC, TFF1, TFF2, TFF3, TFR2, TG, TGFA, TGFB2, TGFBI, TGM2, TGM5, THBS1, THEMIS2, THRB, THSD7B, TIFA, TINAG, TINAGL1, TIPE2, TLCD3B, TLR10, TLR7, TLX2, TLX3, TM4SF1, TM4SF18, TM4SF4, TM6SF1, TMC5, TMC7, TMC8, TMEM100, TMEM121B, TMEM131L, TMEM132B, TMEM139, TMEM151B, TMEM273, TMEM40, TMEM45B, TMPRSS11E, TMPRSS13, TMPRSS4, TMSB15A, TNF, TNFRSF11B, TNFRSF12A, TNFRSF13C, TNFRSF17, TNFRSF21, TNFRSF8, TNFSF13B, TNFSF14, TNFSF15, TNFSF18, TNNI1, TPO, TRAF3IP3, TREM1, TREML2, TRIM31, TRMT9B, TRNP1, TRPM3, TSHR, TSPAN1, TSPAN15, TSPAN32, TSPAN8, TSPOAP1, TTBK1, TXLNB, TYRP1, UBE2QL1, UGDH, UGT1A1, UGT1A10, UGT1A6, UGT2B7, UGT3A2, UMODL1, UNC13C, UNC5C, UNC79, UPB1, UPK2, UPK3B, USP44, UTS2, VASH2, VASN, VAV1, VGLL1, VIL1, VIPR2, VIT, VNN1, VNN2, VSIG1, VTCN1, VTN, VWCE, WAS, WDFY4, WFDC3, WIPF1, WNT7A, WNT7B, WNT8B, WT1, YAP1, YPEL1, ZAP70, ZBP1, ZBTB16, ZBTB32, ZC3H12D, ZDHHC15, ZDHHC22, ZNF157, ZNF385D, ZNF423, ZNF536, ZNF660
